Source: Rummagene, which extracts columns of genes from supplementary tables. Genes are given as human symbols even where the study used another organism, and not in the table's order.

Genes (6): C2 C5 C7 C4A C6 C3
Column: ja4c10415_si_001.pdf-25-Unnamed_1; ja4c10415_si_001.pdf-26-Atom_3

Genes (5): C2 C6 C4A C7 C3
Column: ja4c10415_si_001.pdf-25-Unnamed_2

Genes (5): C4A C5 C2 C6 C3
Column: ja4c10415_si_001.pdf-26-Atom_2

Paper: PMC11468785
